Paper: PMC12590323
Gene lists read by software from the paper's tables and supplementary files (Rummagene). Names were converted to human gene symbols, whatever the organism studied; row order is not kept.

Column: ALL-80-3043-s001.xlsx-Shared_DEG-Geneid
Genes (744): ABI3 ACAP1 ACKR2 ACTB ADA2 ADAM19 ADAM8 ADAMTS14 ADAMTS8 ADGRE2 ADGRE5 ADGRG3 ADGRG5 AGMAT AIF1 AIM2 AKNA ALDH1A3 ALOX15 ALOX5AP ANGPTL4 ANKRD44 ANKRD55 ANPEP ANXA1 AOAH APBB1IP APOBEC3A APOBEC3B APOBEC3D APOBEC3F APOBEC3G APOBR APOL1 APOL2 APOL3 APOL6 ARHGAP15 ARHGAP25 ARHGAP30 ARHGAP4 ARHGAP45 ARHGAP9 ARHGDIB ARID5A ARL14 ARPC1B ARRB2 ATF5 BATF BATF3 BCL2A1 BCL2L14 BID BIN2 BIRC3 BLK BLM BMAL2 BST2 BTLA C11orf21 C16orf54 C19orf38 C1QB C1QC C1QTNF1 C1orf162 C3 C3AR1 CA2 CACNA1I CALHM6 CAMK4 CARD11 CARHSP1 CARMIL2 CASS4 CCDC71L CCDC88B CCL13 CCL17 CCL19 CCL2 CCL22 CCL3 CCL4 CCL4L2 CCL5 CCL8 CCR1 CCR2 CCR4 CCR5 CCR7 CCR8 CD101 CD14 CD163 CD180 CD1B CD1C CD1E CD2 CD200R1 CD209 CD226 CD244 CD247 CD27 CD274 CD28 CD300A CD300C CD33 CD37 CD38 CD3D CD3E CD3G CD4 CD40 CD40LG CD47 CD48 CD5 CD52 CD53 CD6 CD68 CD69 CD7 CD74 CD79A CD80 CD83 CD84 CD86 CD8A CD96 CDH3 CEACAM21 CFB CFP CGAS CH25H CHI3L2 CHRNA6 CHST11 CIITA CISH CLC CLEC10A CLEC2D CLEC4A CLEC4C CLEC7A CLEC9A CLIC2 CMPK2 COL4A4 COL6A5 CORO1A COTL1 COXFA4L3 CR1 CRB2 CRISPLD2 CRTAM CSF2 CSF2RB CST7 CTLA4 CTSC CTSL CTSS CTSW CTSZ CXCL1 CXCL10 CXCL11 CXCL16 CXCL6 CXCL8 CXCL9 CXCR1 CXCR3 CXCR4 CXCR6 CYBA CYBB CYBC1 CYFIP2 CYP27B1 CYP2S1 CYTH4 CYTIP DAGLA DDX60L DEFB4A DENND1C DHX58 DNASE1L3 DOC2B DOCK10 DOCK2 DOCK8 DOK1 DOK2 DSG3 DTX3L EBI3 EFHD2 ELF3 EMP3 ENKUR EOMES EPOP EPSTI1 ETHE1 EVI2A F13A1 FAM111B FAM78A FASLG FBXO6 FCER1G FCER2 FCGR2A FCMR FCRLA FDCSP FERMT3 FFAR2 FGD2 FGD3 FGL2 FGR FLT3 FMNL1 FOXP3 FPR1 FPR3 FSCN1 FUOM FUT7 FXYD5 FYB1 FZD2 GALM GBP1 GBP5 GCSAM GFI1 GFRA2 GIMAP2 GJA5 GLIPR2 GMFG GNA14 GNGT2 GNLY GP1BA GPA33 GPAT3 GPR132 GPR141 GPR171 GPR174 GPR18 GPR183 GPR35 GPR55 GPR65 GPR68 GPRIN3 GPSM3 GRAMD1B GRAP GRAP2 GSDMD GZMA GZMB GZMH GZMK GZMM H2AC4 H2BC3 H3C10 H3C12 H3C13 H4C9 HAPLN3 HAS3 HAVCR2 HCK HCLS1 HCST HELB HELZ2 HEPHL1 HERC6 HK3 HLA-DMA HLA-DMB HLA-DPA1 HLA-DPB1 HLA-DRA HLA-DRB1 HLA-DRB5 HRH2 HS3ST1 HS3ST3A1 HS3ST3B1 HSH2D ICAM1 ICAM2 ICAM3 ICOS IDO1 IFI27 IFI35 IFIH1 IFIT3 IFITM1 IFITM2 IFITM3 IGFL1 IGSF6 IKZF1 IKZF3 IL10 IL10RA IL12RB1 IL13 IL15 IL17REL IL18BP IL19 IL1B IL21R IL22RA2 IL27RA IL2RA IL2RB IL2RG IL32 IL33R IL4I1 IL4R IL6 IL7R IPCEF1 IRF1 IRF4 IRF7 IRF8 ISG20 ITGA4 ITGAL ITGAM ITGAX ITGB2 ITGB6 ITGB7 ITK ITPRIPL1 JAK3 JAML JCHAIN KCNA3 KCNK13 KCNN1 KIF21B KIR2DL4 KLHDC7B KLHL6 KLRB1 KLRD1 KLRG1 KMO KRT16 KRT6A KRT6C LAG3 LAIR1 LAMP3 LAPTM5 LAT2 LAX1 LCE3A LCE3D LCK LCP1 LCP2 LEF1 LGALS2 LGALS3BP LGALS9 LGI2 LILRA2 LILRA4 LILRA5 LILRA6 LILRB2 LILRB3 LILRB4 LIMD2 LIPA LIPG LPXN LST1 LTA LTB LTF LTK LURAP1L LY86 LY9 LY96 LYN LYPD1 LYZ MAP3K14 MAP4K1 MARCHF1 MATK MCHR1 MCOLN2 MEFV MEI1 MFNG MICB MLKL MMP1 MMP10 MMP12 MMP19 MMP25 MMP28 MMP9 MNDA MPEG1 MRC1 MS4A4A MS4A6A MS4A6E MTFR2 MVP MX1 MX2 MYD88 MYO1F MYO1G MZB1 NABP1 NAIP NCEH1 NCF1 NCF2 NCKAP1L NCOR2 NFAM1 NFKB2 NFKBID NFKBIE NKG7 NLRC3 NLRC4 NR4A3 NRROS NTRK1 NUGGC NUP210 OAS2 OAS3 OASL OLR1 ORAI2 OSM P2RY10 P2RY6 PAPSS2 PARP12 PARP14 PARP15 PARP9 PARVG PCED1B PDCD1 PDCD1LG2 PI3 PIK3CD PIK3CG PIK3R5 PILRA PIM2 PITPNC1 PITPNM1 PLA2G2A PLA2G3 PLAAT4 PLAC8 PLAT PLAUR PLCB2 PLD4 PLEK PLEKHO1 PLEKHO2 PLSCR1 PML PNP POU2F2 PPP1R16B PREX1 PRF1 PRKCQ PROC PRSS22 PRSS53 PSMB10 PSMB9 PSME2 PSTPIP1 PTAFR PTGER2 PTGER4 PTP4A3 PTPN22 PTPN7 PTPRC PTPRO PYHIN1 RAB29 RAB31 RAB33A RAB39B RAC2 RASAL3 RASGRP1 RASGRP2 RASGRP4 RASSF2 RASSF4 RCSD1 RELB RELT RFTN1 RGL4 RGS1 RGS16 RGS18 RGS19 RHOF RHOG RHOH RIGI RINL RIPOR2 RNASE6 RNF19B RNF207 RNF213 RRM2 RSAD2 RTP4 RUBCNL RUFY4 RUNX3 S100A8 S100A9 S1PR4 SAMD3 SAMD9 SAMD9L SAMHD1 SAMSN1 SASH3 SCIMP SCML4 SECTM1 SELE SELL SELP SELPLG SEPTIN1 SERPINA1 SERPINB1 SERPINB13 SERPINB4 SERPINB9 SH2B3 SH2D1A SH2D2A SH3TC1 SIDT1 SIGLEC10 SIGLEC7 SIGLEC9 SIRPB1 SIRPG SIT1 SKAP1 SLA SLA2 SLAMF1 SLAMF6 SLAMF8 SLAMF9 SLC12A3 SLC15A3 SLC16A1 SLC16A3 SLC17A9 SLC25A19 SLC2A3 SLC2A6 SLC5A5 SLC7A7 SLC9A7 SLCO2B1 SLCO5A1 SLFN12L SLFN5 SNAI3 SNX10 SNX20 SOCS1 SOCS3 SP140 SPI1 SPIB SPN SPNS3 SPOCK2 SPP1 SRGN ST3GAL1 ST6GAL1 ST8SIA4 STAT1 STAT4 STEAP4 STING1 SUCNR1 SULT1B1 SUSD3 TACC3 TAGAP TAP1 TAP2 TAPBP TASL TBC1D10C TBX20 TBX21 TCAF2 TCF7 TCIRG1 TCL1A TDO2 TESPA1 TEX101 TEX11 TFEC TGFB1 TGM2 THEMIS THEMIS2 TIFAB TIGIT TIMP1 TIPE2 TLR1 TLR10 TLR8 TMC6 TMC8 TMEM106A TMEM156 TMEM176A TMEM71 TMPRSS4 TMSB10 TNF TNFAIP2 TNFRSF11B TNFRSF1B TNFRSF4 TNFRSF8 TNFRSF9 TNFSF10 TNFSF13B TNFSF14 TNFSF18 TNFSF8 TNIK TOR4A TOX TRABD2A TRAF1 TRAF3IP3 TRANK1 TRAT1 TREM2 TREML2 TRIM10 TRIM14 TRIM15 TRIM22 TRPV2 TTC24 TTYH3 TUBB6 TYMP TYROBP UBASH3A UBD UBE2L6 UCP2 UHRF1 UNC13D UPP1 USP43 VASH1 VAV1 VCAM1 VOPP1 WARS1 WAS WDFY4 WDR54 WIPF1 XAF1 XCL1 XCL2 ZAP70 ZBP1 ZC3H12D ZNF366 ZNF683 ZNF831 ZYX

Column: ALL-80-3043-s004.xlsx-FA_HEMA-Geneid
Genes (8): DRGX EXOC3L4 FBN2 PLA2G2F SACK1A SDF2L1 TM6SF1 TVP23A

Column: ALL-80-3043-s004.xlsx-FA_Ni-Geneid
Genes (60): ASF1B AURKA BIRC5 BUB1 CAMP CCNA2 CCNB1 CCNB2 CCNE1 CDC20 CDC6 CDCA2 CDK1 CENPA CKAP2L CLSPN COL6A6 DEPDC1B EIF4EBP1 ERCC6L ESCO2 FOXM1 GINS2 GINS4 H2AC11 H2AC13 H2AC16 H2AX H2BC10 H2BC14 H2BC17 H2BC7 H3C1 H3C11 H3C3 H3C7 H4C1 H4C2 HASPIN KIF20A KIF23 KIF2C KIF4A LRG1 MCM10 MKI67 MYBL2 NEURL2 PHLDA2 PKMYT1 RAB3C RAD51 RAD54L SHCBP1 SLC26A9 SLC6A14 SPRR2B SPRR3 TEDC2 TK1

Column: ALL-80-3043-s004.xlsx-Ni_MIT-Geneid
Genes (7): CFI CLEC12A ITM2C MT1M OAZ3 PI15 XIRP1

Column: ALL-80-3043-s004.xlsx-MIT_HEMA-Geneid
Genes (64): ADM2 ADRA2A ALDH1B1 ARRDC5 ATP2A3 ATP8B4 C10orf105 CA9 CAMK1 CCN1 CD72 CDK18 CLDN14 CLECL1 CPVL CYSLTR1 DRC2 ELAVL4 ENO2 FAM131B FAM169A FOXN2 FUT4 GCA GCNT1 GDPD5 GIMAP1 GPBAR1 GPR84 HCAR1 HKDC1 HLA-DOB INAFM2 IRF5 IRF9 KBTBD8 KLRF1 LAMC2 LRRN3 MAPK11 NDRG1 P2RY12 PAX5 PDE4A PIP4K2A PRR16 RASGEF1A RASGRF1 RASGRP3 RIMKLA RTN1 S100A4 SLC27A3 SLC39A8 SP100 SYNPO SYT11 TMEM200A TMEM229B TMEM236 UNC93B1 ZNF671 ZNF804A ZNFX1

Column: ALL-80-3043-s004.xlsx-HEMA_Ni-Geneid
Genes (132): ACOT9 ALOX5 ANXA2R ARL11 B2M B3GNT3 BAK1 C1QA C1R C2 CASP4 CASP7 CAVIN3 CBFA2T3 CCDC167 CCL23 CCL7 CCM2 CCR3 CD79B CEACAM3 CEACAM4 CELF2 CFL1 CLEC4E CNN2 COL22A1 CORO7 CSF1R CTSB CXCR5 CYLD DDX39A DENND2D DERL3 DMXL2 DOCK11 DOK3 DPEP2 DTHD1 EHBP1L1 ELF4 ERAP2 FAM167B FCGR2B FCGR2C FHOD1 FLT3LG FTL GAB3 GALNT6 GAPDH GNAI2 GPI GPR82 GPRIN1 GPX1 GRK6 GSTO1 HAMP HSD3B7 HTR7 IFI16 IGLON5 IKBIP JPT1 KRT6B LYL1 MCUB MDFI MPZL2 MT1F MTFP1 NAT1 NICOL1 NLRX1 NOCT OGFR PACC1 PCLAF PDIA4 PDZK1IP1 PGAM1 PHF19 PKM PLSCR3 POLA2 PRSS23 PTGDR2 PTGES PTPRE PUDP PYGL RAB37 RAB42 RAP2B RNF166 RPS6KA1 RPS6KA4 S100A10 S100A11 S100A2 SAA2 SBNO2 SH3BGRL3 SLC4A4 SLPI SMIM3 SOD2 SSBP4 STAC3 STAT2 STMN3 SYTL3 TBXAS1 TMEM132A TMEM150B TMIGD3 TNFRSF10A TNFRSF10B TNIP2 TPI1 TREM1 TRIM46 TRIM47 TRPM2 TTC16 UBA6 UBA7 ULBP2 VASP VKORC1

Column: ALL-80-3043-s004.xlsx-Ni_MIT_FA-Geneid
Genes (9): CCL21 CDC45 IL13RA2 IL36A IL9 PLTP PPP4R4 SPC25 SPRR2F

Column: ALL-80-3043-s004.xlsx-MIT_HEMA_FA-Geneid
Genes (8): BMP8B GPR160 HLA-DQA2 HMSD MARCKSL1 PDE6B RTKN2 TNFSF15

Column: ALL-80-3043-s004.xlsx-FA_Ni_HEMA-Geneid
Genes (58): AGAP2 AQP3 ASPG AURKB BCL3 CCDC28B CCL18 CCL3L1 CD177 CDC25A CDC25B CDCA5 CEP55 CKS2 DSC2 FAM124B FUT2 GCNT3 GJB2 GPR19 GTSE1 H2AC12 H2AC15 H2AC7 H3C8 H4C12 HCAR3 INA KCNE3 KPNA2 KRT17 LGALS9C LMNB1 LRP8 MELK MYO7A NCAPG NCAPH OLFM4 PLK1 PRSS27 RND1 S100A12 S100A7 S100A7A S100P SERPINB3 SHD SKA1 SLC5A6 SPRR1B SPRR2A SPRR2D STRIP2 TMEM176B TREML1 UBE2C ZBTB32

Column: ALL-80-3043-s004.xlsx-Ni_MIT_HEMA-Geneid
Genes (235): ABCD2 ACE ACHE ADAMTS1 ADAMTS4 ADAMTSL4 ADCY7 ADGRE1 ADORA3 ALPL ANXA3 ANXA6 APOL4 ARMH1 BASP1 BATF2 BTK C17orf58 C1orf167 C5AR1 CABP4 CANT1 CAPNS1 CARD16 CASP5 CCL26 CCND2 CCND3 CCNI2 CCRL2 CD300LB CD8B CIMAP1B CKLF CMKLR1 CMTM7 CNR2 CSF1 CSF3R CX3CR1 CYRIA CYRIB CYSLTR2 DDX60 DOK5 DRAM1 DUOX2 DYSF EAF2 EDN2 EGLN3 EIF2AK2 EMILIN1 EMILIN2 ENO1 ENPP2 EPGN ERMN ERO1A ETS1 EVI2B EVL FAM110B FAM20A FAS FCAR FCGR1A FCGR3A FCN1 FCRL3 FES FLNA FOSL1 FPR2 GAPT GBP3 GBP4 GIMAP4 GIMAP5 GIMAP6 GIMAP7 GJA4 GLIPR1 GMIP GPR15 H4C11 HERC5 HLA-A HLA-B HLA-C HLA-DOA HLA-DQA1 HLA-DQB1 HLA-F HPCAL4 HRH4 HVCN1 IFI44 IFI44L IFI6 IFIT1 IFIT2 IFIT5 IFNAR2 IGFLR1 IL12RB2 IL18RAP IL20 IL23A IL24 IL6R INPP5D INSL3 ISG15 KCNAB2 KCNE4 KCNQ1 KLRC1 KYNU LAMP5 LAP3 LAT LBP LDHA LDHB LGALS1 LILRA1 LILRB1 LOXL3 LRRC25 LY6E MED12L MILR1 MOB3A MS4A1 MSN MT2A MTHFD1L MYBL1 NAGA NCF4 NCR1 NCR3 NIBAN3 NLRC5 NLRP3 NMI NNMT NT5E OAS1 OSCAR OSMR OTULINL P2RY13 PACSIN1 PARP10 PDE3B PDPN PFKP PGAP6 PGF PGK1 PHEX PIK3AP1 PLA1A PLAU PLEKHG2 PPP1R18 PPP1R3C PSMB8 PTGIR PTPN6 PTPRJ RAB19 RAB20 RAB39A RAET1L RFLNA RNF144B RNF157 RUNX2 SCARF1 SCG2 SCO2 SEL1L3 SEPTIN6 SERPINE1 SH2D1B SHFL SHISAL2A SIGLEC1 SIGLEC14 SIGLEC5 SIRPB2 SLAMF7 SLC20A1 SLC39A14 SLC6A12 SLFN11 SP110 SP140L ST3GAL2 STAP1 STARD8 STAT5A STEAP1 STK17B SULF1 SUSD1 TCN2 TDRD7 THBS1 THY1 TLNRD1 TLR7 TMEM140 TMSB4X TNC TNFAIP6 TNFRSF12A TNFRSF14 TNFSF11 TNFSF13 TPK1 TRIM21 TSPAN32 TXK UAP1 USP18 VAMP5 VEGFA VENTX VSIG1 VSIG4 WDR49
